Paper: PMC6063997
Gene lists read by software from the paper's tables and supplementary files (Rummagene). Names were converted to human gene symbols, whatever the organism studied; row order is not kept.

Column: AJMB-10-183.nxml--Markers
Caption: to express SSEA-4, while the opposite pattern was the case for BMSCs (Figure 1), (**Table 2**)  Expression of mesenchymal and embryonic stem cell markers by MenSCs and BMSCsCD34CD38CD45CD133CD9CD10CD29CD44CD73CD105Stro-1Oct-4NanogSSEA-4
Genes (10): CD34, CD38, CD44, CD9, ITGB1, MME, NT5E, POU5F1, PROM1, PTPRC
